Paper: PMC9226130
Source: Rummagene, which extracts columns of genes from supplementary tables. Genes are given as human symbols even where the study used another organism, and not in the table's order.

Column: 41698_2022_292_MOESM1_ESM.xlsx-Supplementary_Data_8-Unnamed_1
Caption: Of the 63**1**  Supplementary Data
Genes (30): ABTB1, ACP5, ACSL4, ACTR3, ADAM19, ADAM23, ADAM8, ADORA3, ADRM1, AICDA, AIF1, AKNA, AKR7A3, AKT3, ANLN, APOBEC3H, ASB2, ATP5PO, ATP6V1A, B3GAT1, BANK1, BATF, BMI1, BST2, BTN2A2, C1QC, CBX6, CCL19, CCL24, SMCO4

Column: 41698_2022_292_MOESM1_ESM.xlsx-Supplementary_Data_8-Unnamed_2
Caption: Of the 63**1**  Supplementary Data
Genes (30): ADAMTS3, AHNAK, AHSA1, AMPD2, ANXA5, ARHGAP10, ARHGAP25, ATP2B4, AXL, B4GALNT4, BCL6, BRIP1, BTLA, BTN3A2, C1QB, C1orf54, CALD1, CASP3, CBX1, CCDC88A, CCL1, CCNA2, CCR5, CD101, CD22, CD34, CFD, CLTB, DAB2, DYNLL1

Column: 41698_2022_292_MOESM1_ESM.xlsx-Supplementary_Data_8-Unnamed_3
Caption: Of the 63**1**  Supplementary Data
Genes (29): ADCYAP1, AIM2, ARG1, ARPC2, ATP10D, BCL2L11, BUB1B, C1GALT1C1, C2CD4A, CAMP, CARD8, CCL11, CCL13, CCL14, CCL21, CCR2, CCR7, CD151, CD72, CDH2, CDKN3, CHST11, CNOT10, CREB3, CYBB, DDX17, DNAJC15, GNLY, IL10RA

Column: 41698_2022_292_MOESM1_ESM.xlsx-Supplementary_Data_8-Unnamed_4
Caption: Of the 63**1**  Supplementary Data
Genes (30): ARHGAP15, ATP6V1B2, BIN2, BIRC3, C2CD4B, CCL17, CCL18, CCL26, CCL3L1, CCT5, CD180, CD200, CD300A, CD48, CLCN5, COL4A1, COPB2, CRTAM, CSF1, CSRP2, CTLA4, EGR1, ENSA, ETS1, GLS2, HDGFL2, HIGD1A, KIR2DL1, KLRB1, KNL1

Column: 41698_2022_292_MOESM1_ESM.xlsx-Supplementary_Data_8-Unnamed_5
Caption: Of the 63**1**  Supplementary Data
Genes (31): ATP8B4, BASP1, C1orf162, C3AR1, CA2, CCL22, CCL3L3, CCNB1, CCT6B, CD163, CD2, CD209, CD52, CD80, CD83, CYLD, CYTH1, DAPK1, DARS1, DPYD, ENPP1, EPX, FOXN3, FOXP3, FPR1, GPRC5C, IDH3A, KIR2DL3, KRT86, LAT2, NIBAN3

Column: 41698_2022_292_MOESM1_ESM.xlsx-Supplementary_Data_8-Unnamed_6
Caption: Of the 63**1**  Supplementary Data
Genes (31): CAPS, CCL3, CCL4, CCNB2, CD27, CD300E, CD300LB, CD300LF, CD33, CD53, CD84, CETN3, CHN1, DLC1, DPEP2, DRC2, EXOSC9, FASLG, FBXO16, FCER1A, FCRL1, FNDC3B, FPR2, GADD45B, GRIN1, IL3RA, KIR3DL1, LILRA2, MCEMP1, MLST8, PRCP

Column: 41698_2022_292_MOESM1_ESM.xlsx-Supplementary_Data_8-Unnamed_7
Caption: Of the 63**1**  Supplementary Data
Genes (31): ADA2, C5AR2, CASQ1, CCL5, CCNE2, CD244, CD37, CD6, CD86, CDK5R1, CEACAM3, CNR1, CSE1L, DAZAP2, DNAJC12, EPHA4, EZH2, F2R, FCRL2, FCRL4, GEM, GRB2, GRP, HFE, HLA-E, KIR3DL2, KIT, MAGED1, MYL6B, SELL, SSB

Column: 41698_2022_292_MOESM1_ESM.xlsx-Supplementary_Data_8-Unnamed_8
Caption: Of the 63**1**  Supplementary Data
Genes (31): CCL7, CD38, CD55, CD68, CEP55, CHRM3, CLC, CLEC10A, CLEC1A, CNR2, DUSP6, EIF2S1, EIF4A1, F8, FCRL3, FGF2, FYN, GDE1, HIVEP1, IL1RN, IL33R, ITGAM, KIR2DS4, KLRC1, KLRG1, MAEA, MYC, NUCB2, SLAMF6, TAX1BP3, TPMT

Column: 41698_2022_292_MOESM1_ESM.xlsx-Supplementary_Data_8-Unnamed_9
Caption: Of the 63**1**  Supplementary Data
Genes (29): CCR1, CD7, CFLAR, CKAP2L, CLEC17A, CLEC4A, CLEC4C, CMA1, CPM, DOC2B, EIF4G2, FCRL5, GABARAPL1, GAL, GATA3, GPR18, HIVEP2, IFT74, IL6R, IL9R, INPP5F, ITGAX, KLHL21, LILRB5, MICB, OFD1, PROK2, RUNX2, SLAMF7

Column: 41698_2022_292_MOESM1_ESM.xlsx-Supplementary_Data_8-Unnamed_10
Caption: Of the 63**1**  Supplementary Data
Genes (28): CCR3, CD96, CLEC5A, CLEC9A, CMKLR1, CPA3, CSF1R, CSF3R, DLGAP5, EMP3, F12, FCRLA, GEMIN6, GNAI1, GPR183, IL4R, IPCEF1, KLF5, KRT80, LPL, LST1, MADCAM1, MBP, NCR1, OGT, PDCD1, SEC14L1, SORL1

Column: 41698_2022_292_MOESM1_ESM.xlsx-Supplementary_Data_8-Unnamed_11
Caption: Of the 63**1**  Supplementary Data
Genes (25): CCR4, CD14, CLIC2, CTSG, DAPP1, DTL, ENG, FCER1G, FCN1, FURIN, GPT2, HDAC9, HTR2B, KLF10, KLRK1, LPXN, MAPK4, MPL, MSRB1, MYH10, NDUFB9, NFATC2IP, PDIA4, PRNP, SOX5

Column: 41698_2022_292_MOESM1_ESM.xlsx-Supplementary_Data_8-Unnamed_12
Caption: Of the 63**1**  Supplementary Data
Genes (27): CCR8, CSF2RA, DUSP14, E2F8, EBI3, FCAR, FCGR2A, FCMR, FTL, FUT4, GPR25, HLA-DOB, LAMP3, MAL, MMD, MSC, NCF2, NOTCH3, NUP205, PCLAF, PHRF1, RNASE2, SERTAD2, SLC25A37, STAT5A, TNFRSF11A, WHRN

Column: 41698_2022_292_MOESM1_ESM.xlsx-Supplementary_Data_8-Unnamed_13
Caption: Of the 63**1**  Supplementary Data
Genes (26): CD163L1, CD1A, CYRIA, DRAM1, ECT2, EGR3, FCGR2B, GABARAP, GPR84, HLA-DQA1, IGF1, IL17A, MALT1, MND1, NRP2, PIK3CG, PLAU, PORCN, PYHIN1, RCSD1, RIPOR2, RNASE3, SHCBP1, SIRPA, STAT5B, TNFSF14

Column: 41698_2022_292_MOESM1_ESM.xlsx-Supplementary_Data_8-Unnamed_14
Caption: Of the 63**1**  Supplementary Data
Genes (25): ADGRE1, CD1B, EFNA5, ESCO2, FCGR1A, FCGR3B, GIMAP4, HAVCR2, HIF1A, HVCN1, IL17C, IL34, MPZL1, NXN, OSBPL1A, PILRA, PLCB2, PQBP1, RCAN2, RYR1, S100A4, SPCS3, TLR9, TREML4, XRCC6

Column: 41698_2022_292_MOESM1_ESM.xlsx-Supplementary_Data_8-Unnamed_15
Caption: Of the 63**1**  Supplementary Data
Genes (24): CD1C, CR2, EXO1, FCGR2C, FGF7, FN1, FST, ICAM1, IL17F, L1CAM, LITAF, MAP4K1, MRPS16, OPTN, PDE4B, PLCG2, PSMC4, RAB38, RGS1, RUBCN, SELE, SIGLEC8, TMED2, VNN2

Column: 41698_2022_292_MOESM1_ESM.xlsx-Supplementary_Data_8-Unnamed_16
Caption: Of the 63**1**  Supplementary Data
Genes (23): CD1D, EXOC6, FCER2, FCGR3A, FGL2, FSTL1, HDC, ICAM3, IL17RC, LILRA1, NCF1, NCOA4, PAX5, PCNA, PHLDA1, PLCL2, RDX, SELP, SIGLEC7, SLAMF1, TEX264, TMX1, XPO6

Column: 41698_2022_292_MOESM1_ESM.xlsx-Supplementary_Data_8-Unnamed_17
Caption: Of the 63**1**  Supplementary Data
Genes (21): CD1E, CD274, FBXO5, FCRL6, FPR3, HCAR3, HEY1, IGSF6, IL17RE, LILRA5, OLR1, PLA2G4A, PNRC1, PTRH2, RRAGD, SFRP1, SIGLEC9, SLFN11, TNFRSF17, UGCG, UPP1

Column: 41698_2022_292_MOESM1_ESM.xlsx-Supplementary_Data_8-Unnamed_18
Caption: Of the 63**1**  Supplementary Data
Genes (20): CD247, FGR, FIGNL1, GM2A, GPX3, IL12A, IL23A, KRT1, LRP1, P2RY10, PECAM1, RAB1A, RAB27B, RFC5, SIT1, SMAD4, TACSTD2, TRAF3IP3, ZDHHC17, ZEB2

Column: 41698_2022_292_MOESM1_ESM.xlsx-Supplementary_Data_8-Unnamed_19
Caption: Of the 63**1**  Supplementary Data
Genes (17): ADGRG5, CD28, CR1, GPNMB, HELLS, HLA-DQA2, IL7R, ILDR1, LXN, MS4A7, PNOC, RBMS3, RHOA, SPC25, SPOCK2, TGM2, TIGIT

Column: 41698_2022_292_MOESM1_ESM.xlsx-Supplementary_Data_8-Unnamed_20
Caption: Of the 63**1**  Supplementary Data
Genes (17): CD3D, CD40, GZMH, HCK, HMMR, INHBA, IRF1, LONRF3, MEIS2, MS4A8, RNF125, SAT1, SP100, TIMD4, TIMM13, TLR10, TRIB2

Column: 41698_2022_292_MOESM1_ESM.xlsx-Supplementary_Data_8-Unnamed_21
Caption: Of the 63**1**  Supplementary Data
Genes (17): CD3E, DCSTAMP, HAPLN3, HK3, IARS1, ITGA4, LGMN, LTK, MS4A2, SDCBP, SIGLEC10, SPN, STAP1, TIMM8B, TLR2, TREM1, TXK

Column: 41698_2022_292_MOESM1_ESM.xlsx-Supplementary_Data_8-Unnamed_22
Caption: Of the 63**1**  Supplementary Data
Genes (15): CD3G, CD44, HLA-DMB, ITGAM, KIF11, LIPA, MOCOS, MS4A3, NGFR, SKAP1, SRGN, TAGAP, TK1, TLR7, TREML1

Column: 41698_2022_292_MOESM1_ESM.xlsx-Supplementary_Data_8-Unnamed_23
Caption: Of the 63**1**  Supplementary Data
Genes (13): CD69, HLA-DPA1, ITGAX, KIF18A, MARCO, NLRP3, PDGFRL, SH2D6, SMAD2, TEK, TLR8, TUBB, TXNIP

Column: 41698_2022_292_MOESM1_ESM.xlsx-Supplementary_Data_8-Unnamed_24
Caption: Of the 63**1**  Supplementary Data
Genes (14): CD8A, HLA-DPB1, ITGB2, KIF20A, MMP12, MT-CO2, NTRK1, PDPN, TMBIM6, TMPRSS3, TNIP2, TRAF1, TXNDC17, ZCCHC2

Column: 41698_2022_292_MOESM1_ESM.xlsx-Supplementary_Data_8-Unnamed_25
Caption: Of the 63**1**  Supplementary Data
Genes (12): CR2, CXCR1, IFI16, ITGB4, KNTC1, MNDA, PLAT, PRKAR2B, TRAF3IP2, UBASH3A, UBE2D3, WIPF1

Column: 41698_2022_292_MOESM1_ESM.xlsx-Supplementary_Data_8-Unnamed_26
Caption: Of the 63**1**  Supplementary Data
Genes (10): CTR9, CXCR4, IKZF2, ITGB7, MAD2L1, MRC1, PTGS1, SIGLEC1, TGFB1, YBX2

Column: 41698_2022_292_MOESM1_ESM.xlsx-Supplementary_Data_8-Unnamed_27
Caption: Of the 63**1**  Supplementary Data
Genes (8): CXCR5, EBP, IL15, LTA, MASTL, MS4A6A, PTGS2, SIGLEC5

Column: 41698_2022_292_MOESM1_ESM.xlsx-Supplementary_Data_8-Unnamed_28
Caption: Of the 63**1**  Supplementary Data
Genes (8): CXCR6, IL2RB, LTB, MTHFD2, NPL, RGS16, SLAMF9, SUPT20H

Column: 41698_2022_292_MOESM1_ESM.xlsx-Supplementary_Data_8-Unnamed_29
Caption: Of the 63**1**  Supplementary Data
Genes (8): FGFBP2, JAKMIP1, METRNL, NCAPG2, PLA2G7, SCG2, STAB1, TMEM255B

Column: 41698_2022_292_MOESM1_ESM.xlsx-Supplementary_Data_8-Unnamed_30
Caption: Of the 63**1**  Supplementary Data
Genes (8): CAVIN2, FCER2, FLT3, KLRD1, NCAPH, P2RX5, PLEK, THBD

Column: 41698_2022_292_MOESM1_ESM.xlsx-Supplementary_Data_8-Unnamed_31
Caption: Of the 63**1**  Supplementary Data
Genes (8): FCGRT, FOSL1, LY96, NEIL3, PTPRC, RAB23, SERPINB2, TNFAIP2

Column: 41698_2022_292_MOESM1_ESM.xlsx-Supplementary_Data_8-Unnamed_32
Caption: Of the 63**1**  Supplementary Data
Genes (8): FERMT3, GRAP2, NFKBIA, NUF2, RNASE6, SIGLEC14, SPN, TTYH2

Column: 41698_2022_292_MOESM1_ESM.xlsx-Supplementary_Data_8-Unnamed_33
Caption: Of the 63**1**  Supplementary Data
Genes (8): FLOT1, HLA-DRA, PLXNC1, PRC1, SDC2, SIGLEC6, TBX21, UBD

Column: 41698_2022_292_MOESM1_ESM.xlsx-Supplementary_Data_8-Unnamed_34
Caption: Of the 63**1**  Supplementary Data
Genes (8): FLT1, HLA-DRB1, PPP4R1, PSAT1, SLAMF8, SLC18A2, TLR6, VCAM1

Column: 41698_2022_292_MOESM1_ESM.xlsx-Supplementary_Data_8-Unnamed_35
Caption: Of the 63**1**  Supplementary Data
Genes (7): GIMAP7, HLA-DRB5, PTPN22, RTKN2, SLC15A3, SLC24A3, TNFRSF1A

Column: 41698_2022_292_MOESM1_ESM.xlsx-Supplementary_Data_8-Unnamed_36
Caption: Of the 63**1**  Supplementary Data
Genes (6): GLI4, HRH2, RGS18, SLC38A6, TAL1, TNFRSF9

Column: 41698_2022_292_MOESM1_ESM.xlsx-Supplementary_Data_8-Unnamed_37
Caption: Of the 63**1**  Supplementary Data
Genes (6): GNA15, IFNG, SETD7, SLC7A7, TARP, TRAT1

Column: 41698_2022_292_MOESM1_ESM.xlsx-Supplementary_Data_8-Unnamed_38
Caption: Of the 63**1**  Supplementary Data
Genes (5): GPR34, IL10, SH2D1B, SPP1, TIE1

Column: 41698_2022_292_MOESM1_ESM.xlsx-Supplementary_Data_8-Unnamed_39
Caption: Of the 63**1**  Supplementary Data
Genes (5): GPSM3, IL12B, SLA2, TFEC, TIMP1

Column: 41698_2022_292_MOESM1_ESM.xlsx-Supplementary_Data_8-Unnamed_41
Caption: Of the 63**1**  Supplementary Data
Genes (5): IDO1, IL12RB2, TLR5, TNFSF8, TSPAN4

Column: 41698_2022_292_MOESM1_ESM.xlsx-Supplementary_Data_8-Unnamed_42
Caption: Of the 63**1**  Supplementary Data
Genes (5): IKZF1, IL18R1, TREM2, TYROBP, VAT1

Column: 41698_2022_292_MOESM1_ESM.xlsx-Supplementary_Data_9-Unnamed_1
Caption: Of the 63**1**  Supplementary Data
Genes (14): CCL19, CD1C, CD274, CSF1R, DCN, GBP1, GPR146, GZMA, HLA-E, IFNG, IRF4, LCP2, MX1, SH2D1A

Column: 41698_2022_292_MOESM1_ESM.xlsx-Supplementary_Data_9-Unnamed_2
Caption: Of the 63**1**  Supplementary Data
Genes (14): CCL21, CD2, CD276, CD79A, FDCSP, HLA-DPA1, IFI16, LSP1, PAPPA, PRF1, SELP, TIGIT, TNFAIP3, TNFSF10

Column: 41698_2022_292_MOESM1_ESM.xlsx-Supplementary_Data_9-Unnamed_3
Caption: Of the 63**1**  Supplementary Data
Genes (13): AHR, CCL5, CD3E, CXCL13, CXCL9, FYB1, HCLS1, HLA-DPB1, IFI30, POU2AF1, PTPRCAP, RSAD2, SFRP4

Column: 41698_2022_292_MOESM1_ESM.xlsx-Supplementary_Data_9-Unnamed_4
Caption: Of the 63**1**  Supplementary Data
Genes (12): CD27, CD3D, CD4, CXCL10, CXCL11, IFIT1, IFNG, INPP5D, LAX1, PLEK, THBS2, TNFRSF17

Column: 41698_2022_292_MOESM1_ESM.xlsx-Supplementary_Data_9-Unnamed_5
Caption: Of the 63**1**  Supplementary Data
Genes (12): CCL8, CD3G, CD8A, CXCL11, HCK, HLA-DQB1, IFIT3, IRF1, LAX1, LY86, PIK3CD, SPIB

Column: 41698_2022_292_MOESM1_ESM.xlsx-Supplementary_Data_9-Unnamed_6
Caption: Of the 63**1**  Supplementary Data
Genes (12): CD48, CD6, CKAP2, CMKLR1, CXCL10, CXCL13, CXCL14, IFIT2, IL10RA, LST1, SLAMF1, STAT1

Column: 41698_2022_292_MOESM1_ESM.xlsx-Supplementary_Data_9-Unnamed_7
Caption: Of the 63**1**  Supplementary Data
Genes (10): CCL21, CD7, CXCL9, FOXF1, HLA-DMA, IRF7, LILRB1, MFNG, TAP1, TCL1A

Column: 41698_2022_292_MOESM1_ESM.xlsx-Supplementary_Data_9-Unnamed_8
Caption: Of the 63**1**  Supplementary Data
Genes (10): CCL19, CCL2, CD37, CD8A, COL10A1, CXCR6, DDX4, EVI2A, NCKAP1L, TAP2

Column: 41698_2022_292_MOESM1_ESM.xlsx-Supplementary_Data_9-Unnamed_9
Caption: Of the 63**1**  Supplementary Data
Genes (10): ACTG2, CCL3, CCL7, CD8B, GMFG, HLA-DRA, IDO1, LAIR1, MX2, PSMB9

Column: 41698_2022_292_MOESM1_ESM.xlsx-Supplementary_Data_9-Unnamed_10
Caption: Of the 63**1**  Supplementary Data
Genes (11): APBB1IP, CCL18, CD19, CYBB, IL15RA, ISG20, LAG3, LCK, NCF2, SELL, XCL1

Column: 41698_2022_292_MOESM1_ESM.xlsx-Supplementary_Data_9-Unnamed_11
Caption: Of the 63**1**  Supplementary Data
Genes (10): CCL5, CYBB, FGL2, GZMA, HLA-DMB, JCHAIN, NKG7, SH2D1A, SIT1, XCL2

Column: 41698_2022_292_MOESM1_ESM.xlsx-Supplementary_Data_9-Unnamed_12
Caption: Of the 63**1**  Supplementary Data
Genes (9): ARHGAP25, CCR4, DOCK2, GZMB, HSH2D, NKG7, PDCD1LG2, PTPRC, SULF1

Column: 41698_2022_292_MOESM1_ESM.xlsx-Supplementary_Data_9-Unnamed_13
Caption: Of the 63**1**  Supplementary Data
Genes (10): ALOX5AP, CXCL10, CXCR5, FAM20B, IL7R, ITK, KLRD1, LCK, MSR1, PSMB10

Column: 41698_2022_292_MOESM1_ESM.xlsx-Supplementary_Data_9-Unnamed_14
Caption: Of the 63**1**  Supplementary Data
Genes (9): C3AR1, CXCL9, CXCR3, HLA-DQA1, IL10RA, KLRC1, LAPTM5, LAT2, PTPRC

Column: 41698_2022_292_MOESM1_ESM.xlsx-Supplementary_Data_9-Unnamed_15
Caption: Of the 63**1**  Supplementary Data
Genes (10): ACKR1, CD53, FAP, HLA-DRB1, KIR2DL4, NTN3, SASH3, SRGN, TBX21, ZAP70

Column: 41698_2022_292_MOESM1_ESM.xlsx-Supplementary_Data_9-Unnamed_16
Caption: Of the 63**1**  Supplementary Data
Genes (8): CD24, CRTAM, EVI2B, HLA-DRB1, HLA-E, IL7R, PTGIS, PTPRCAP

Column: 41698_2022_292_MOESM1_ESM.xlsx-Supplementary_Data_9-Unnamed_17
Caption: Of the 63**1**  Supplementary Data
Genes (8): CD38, CD74, CSF2RB, IL21R, ITGBL1, SLA, STAT1, TIMD4

Column: 41698_2022_292_MOESM1_ESM.xlsx-Supplementary_Data_9-Unnamed_18
Caption: Of the 63**1**  Supplementary Data
Genes (7): BGN, CD3E, IL22RA2, ITGB2, PTPRC, SIRPG, TIGIT

Column: 41698_2022_292_MOESM1_ESM.xlsx-Supplementary_Data_9-Unnamed_19
Caption: Of the 63**1**  Supplementary Data
Genes (5): CXCL12, GIMAP4, GZMA, HLA-DQA1, SLA2
